Paper: PMC12180284
Gene lists read by software from the paper's tables and supplementary files (Rummagene). Names were converted to human gene symbols, whatever the organism studied; row order is not kept.

Column: v1.xml-TABLE_V-Gene
Genes (6): FAM13A, GSTCD, HHIP, RARB, THSD4, ZSCAN31
